Paper: PMC11001929
Source: Rummagene, which extracts columns of genes from supplementary tables. Genes are given as human symbols even where the study used another organism, and not in the table's order.

Column: 41467_2024_47124_MOESM5_ESM.xlsx-Gene_Signatures-Unnamed_3
Genes (1112): ABCB1, ABCC3, ABCG2, ABHD2, ABTB2, ACAA2, ACADS, ACOX1, ACP3, ADAM32, ADAMTS14, ADCY5, ADGRF1, ADGRF4, ADGRG6, ADH5, ADIRF, ADM2, AFAP1L2, AGMO, AGPAT2, AGR2, AHCYL2, AK1, AKAP19, AKR1B10, AKR1C2, AKR1C3, AKR7A3, ALDH1B1, ALDOB, ALOX5, ALOX5AP, ALPI, AMN, ANG, ANKRD36C, ANKRD40CL, ANLN, ANO1, ANO7, ANPEP, ANXA13, ANXA4, AOC1, AP1M2, APEX1, APOBEC1, APOBEC3B, APPL2, AQP1, AQP11, AQP12A, AQP7, AQP8, ARFGEF3, ARHGAP11A, ARHGEF11, ARHGEF28, ARHGEF38, ARL14, ARSL, ART3, ARX, ASCL2, ASF1B, ASMTL, ASPM, ASPRV1, ASS1, ATP11B, ATP13A4, ATP1A1, ATP2A3, ATP2C2, ATP5F1B, ATP5F1D, ATP5IF1, ATP5MC1, ATP5MC3, ATP5ME, ATP5MF, ATP5MK, AUNIP, AURKB, AVIL, AZGP1, B3GALT5, B3GNT6, B3GNT7, B3GNT8, B4GALNT2, B4GALNT4, BAIAP3, BCAM, BCAS1, BEST2, BEST4, BEX2, BEX3, BIK, BIRC5, BLM, BLOC1S1, BMP3, BMX, BSG, BTNL3, BUB1, BUB1B, C11orf86, C14orf180, C19orf33, C1QBP, C1QTNF12, C1orf116, C1orf210, C21orf58, C4BPA, C4orf36, C6orf141, C8G, C9orf152, CA1, CA12, CA2, CA4, CA7, CA8, CA9, CACNA1A, CACNA1D, CACNA2D2, CADPS, CAMP, CAPN6, CAPN8, CAPN9, CARMIL1, CBLC, CC2D1A, CCDC14, CCDC196, CCDC24, CCDC28B, CCDC34, CCDC60, CCL15, CCL20, CCL23, CCL26, CCNA2, CCNB1, CCNB2, CCNF, CCNYL1, CCSER1, CD14, CD300LF, CD9, CDA, CDC20, CDC25C, CDC42EP5, CDC45, CDCA2, CDCA3, CDCA5, CDCA7, CDH17, CDHR1, CDHR2, CDHR5, CDK1, CDK18, CDK4, CDK6, CDKN2B, CDKN3, CDT1, CDX1, CDX2, CEACAM1, CEACAM3, CEACAM5, CEACAM6, CEACAM7, CELA3A, CELA3B, CELF5, CENPA, CENPE, CENPF, CENPI, CENPM, CENPN, CENPW, CEP15, CEP55, CES1, CES2, CFAP144, CFAP65, CFDP1, CFTR, CGREF1, CHAD, CHCHD10, CHD6, CHDH, CHGA, CHGB, CHN2, CHP1, CHP2, CHRM3, CHRNA7, CIDEC, CIMIP2C, CISD3, CKAP2L, CKB, CKMT1A, CKMT1B, CKS1B, CLCA1, CLCA4, CLCN2, CLDN15, CLDN23, CLDN3, CLDN4, CLDN7, CLDN8, CLGN, CLRN3, CLTB, CMBL, CMTM4, COL17A1, COL27A1, COQ8A, COX4I1, COX5A, COX5B, COX6A1, COX6B1, COX6C, COX7A2, COX7B, COX7C, COX8A, COXFA4L3, CPA2, CPA6, CPE, CPXM2, CRACD, CREB3L1, CREB3L3, CREB3L4, CRIPTO, CRYBA2, CRYM, CSRP2, CST3, CTSA, CTSE, CWH43, CXXC4, CYC1, CYP2B6, CYP2C9, CYP2W1, CYP3A4, CYP4F2, CYP4X1, CYSTM1, DACT2, DAO, DBI, DCLK2, DCTPP1, DDC, DDT, DEFA6, DEFB1, DEGS2, DEPDC1, DEPP1, DHDH, DHFR, DHRS11, DHRS9, DHX32, DLGAP5, DMAC1, DMBT1, DMRTA1, DMXL2, DNAJC12, DNPH1, DOCK4, DPYSL3, DSCAML1, DTYMK, DUOX2, E2F1, E2F7, E2F8, EBPL, EDN2, EFCAB5, EFNA1, EFNA2, EFNA5, EHF, EIF1B, EIF3D, EIF4EBP1, ELAPOR1, ELF3, EMP1, ENTPD8, EPCAM, EPHB2, EPHB3, EPS8L3, ERBB3, ERCC6L, ERI3, ERLN, ERN2, ESPL1, ESRP1, ETHE1, ETS2, ETV1, ETV7, EXO1, EXOSC5, FABP1, FABP2, FABP5, FAM111B, FAM151A, FAM162A, FAM174B, FAM177B, FAM3D, FAXDC2, FBL, FCGBP, FEN1, FER1L6, FERMT1, FEV, FFAR4, FLNB, FMN2, FOXA2, FOXA3, FOXD2, FOXH1, FOXM1, FOXP4, FSIP2, FURIN, FUT2, FXYD3, FYB1, G0S2, GALE, GALNT5, GALNT8, GAREM1, GCG, GCH1, GCHFR, GCNT3, GDA, GDF15, GDPD2, GDPD3, GFI1B, GFUS, GINS1, GINS2, GJB1, GJB3, GLDN, GLTPD2, GMDS, GMNN, GMPR, GNA11, GNE, GNG13, GNG4, GOLM1, GPA33, GPR153, GPR15LG, GPR160, GPR37L1, GPR55, GPRC5A, GPRC5C, GPRIN2, GPT, GPX2, GSN, GSTA1, GSTP1, GTSE1, GUCA2A, GUCA2B, GUCY2C, H1-0, H1-2, H1-5, H2AC14, H2AJ, H3-3A, H3C4, HAS3, HCK, HEPACAM2, HES4, HES6, HHLA2, HINT1, HIP1R, HJURP, HKDC1, HMGA1, HMGB2, HMGCS2, HMMR, HMX2, HNRNPA1, HOXA3, HOXB8, HOXB9, HPCAL1, HPGD, HPGDS, HRCT1, HROB, HS3ST1, HS3ST6, HSD11B2, HSD17B2, HSD3B2, HSPB1, HSPB3, HSPD1, HTR3C, HTR3E, ID1, IDH2, IFI27, IFI6, IFNGR2, IFT172, IGFBP2, IGSF21, IGSF3, IGSF9, IL13RA1, IL17RB, IL1R2, IL32, IL3RA, IMPDH2, INAVA, INSL5, IRAG2, ISG15, ISG20, ISL1, ITLN1, ITM2C, ITPKA, ITPR2, JPH1, KANK4, KAZALD1, KCNE2, KCNG1, KCNIP4, KCNJ3, KCNK1, KCNMA1, KCNN4, KCNQ1, KCNQ4, KIF12, KIF15, KIF18B, KIF20A, KIF23, KIF2C, KIF4A, KIFC1, KLB, KLF5, KLHDC7A, KLK1, KLK11, KLK12, KLK15, KLK3, KLK4, KNG1, KNL1, KPNA7, KREMEN2, KRT12, KRT13, KRT14, KRT18, KRT19, KRT20, KRT7, KRT8, KRTAP13-2, KRTCAP3, LAD1, LAMB3, LARGE2, LCN2, LDHB, LEFTY1, LFNG, LGALS2, LGALS3, LGALS4, LGALS9B, LGALS9C, LGR5, LGR6, LHX4, LIG1, LINGO1, LIPG, LMNB1, LPCAT3, LRATD1, LRRC19, LRRC26, LRRC31, LRRC36, LRRC56, LRRIQ4, LSR, LTK, LUZP2, LXN, LYPD8, MAB21L3, MAB21L4, MACROD1, MAD2L1, MALL, MAOA, MAP7, MARCKSL1, MATK, MB, MCM5, MCM7, MCRIP2, MDK, MECOM, MEIS1, MELK, MEP1A, MEP1B, MESP1, MGAM, MGAT4B, MGLL, MGST1, MGST3, MIA, MIS18A, MISP, MKI67, MKRN2OS, MLEC, MLLT3, MLPH, MLXIPL, MMEL1, MND1, MNX1, MPC2, MPST, MRPL12, MRPL41, MRPS25, MRPS35, MS4A12, MS4A8, MSLN, MT-ND3, MT-ND5, MT-ND6, MT1E, MT1F, MT1G, MT1H, MT1M, MT1X, MT2A, MT3, MUC1, MUC12, MUC13, MUC17, MUC2, MUC4, MUC5B, MVP, MXD1, MXD3, MXI1, MYB, MYBL2, MYC, MYH14, MYO15B, MYO1A, MYO1B, MYOM1, MYPN, MZT2A, NANS, NASP, NAT2, NAV2, NBEAL1, NBPF10, NBPF14, NCAPG, NCAPH, NCMAP, NDC80, NDRG1, NDUFA1, NDUFS5, NEDD4L, NEK2, NEU4, NEURL1, NEUROD1, NFASC, NHERF1, NHP2, NISCH, NKX2-2, NLN, NME1, NMU, NOB1, NOS2, NOTCH2, NOX1, NOXO1, NPB, NPDC1, NPW, NPY1R, NR0B2, NRG2, NRTN, NRXN2, NTRK2, NUDT1, NUPR1, NUSAP1, NWD2, NXPE2, NXPE4, OAS1, OASL, OBSL1, OGDHL, OIP5, OLFM4, ORC1, OSBP2, OTOP2, OTOP3, OXGR1, PAICS, PAK3, PAM, PAQR4, PARM1, PBK, PBXIP1, PCBD1, PCDH20, PCK1, PCLAF, PCNA, PCSK1N, PDE2A, PDE4C, PDZK1, PDZK1IP1, PELI3, PEMT, PEX26, PFKFB4, PHB1, PHGR1, PHLDA2, PIGR, PIK3CG, PIMREG, PITX2, PKIB, PKMYT1, PLA2G10, PLA2G12B, PLA2G2A, PLAC8, PLAUR, PLCB2, PLCD3, PLCG2, PLCXD2, PLEKHB1, PLK1, PLPP2, PNPLA2, POC1A, PODXL2, POLD1, POU2AF2, POU2F3, PPARD, PPDPF, PPP1R14D, PPP1R1B, PPP1R27, PRAC1, PRAP1, PRC1, PRDX3, PRDX5, PRKAA2, PROC, PROX1, PRR15, PRR15L, PRR22, PRSS22, PRSS23, PRSS3, PRSS8, PRUNE2, PSCA, PSRC1, PSTPIP2, PTAFR, PTGDR, PTGS1, PTPN18, PTPRF, PTPRH, PTPRO, PTPRR, PTTG1, PTTG2, PXMP2, PYCARD, PYY, QPCT, QSOX1, QTRT1, RAB15, RAB25, RAB26, RAB27A, RAB3B, RAB6B, RAD54L, RAG1, RAMP1, RAP1GAP, RAP1GAP2, RARRES1, RARRES2, RASD1, RASD2, RASEF, RASSF6, RBBP8NL, RBM38, RBP2, RBP4, RECQL4, RECQL5, REG1A, REG4, REN, REP15, REPIN1, RETNLB, RETSAT, RFC2, RFLNA, RGMB, RGS13, RHOC, RHOF, RHOV, RIBC2, RNASE1, RNASEH2A, RNF186, RNF207, RNF39, RNF43, RPL10A, RPL12, RPL14, RPL17, RPL18, RPL18A, RPL22, RPL27A, RPL3, RPL31, RPL32, RPL35, RPL35A, RPL36, RPL36A, RPL37A, RPL39, RPL5, RPLP0, RPS10, RPS11, RPS12, RPS16, RPS2, RPS21, RPS24, RPS26, RPS29, RPS3A, RPS4X, RPS6, RPS7, RPS8, RPS9, RPSA, RPSA2, RRM2, RTKN2, RTN1, S100A10, S100A14, S100A16, S100A6, S100P, SAA1, SAA2, SACK1B, SAPCD2, SCG5, SCGB2A1, SCGN, SCIN, SCNN1A, SCRN1, SCT, SDC4, SDCBP2, SDR16C5, SECTM1, SELENBP1, SELENOP, SEMA4G, SERINC2, SERPINA1, SERPINA6, SERPINB5, SERPINF2, SEZ6L2, SFN, SGK2, SGO1, SH2D6, SH2D7, SHB, SHD, SHH, SHISA9, SHMT1, SKA1, SLC12A2, SLC12A8, SLC13A2, SLC14A2, SLC15A1, SLC16A3, SLC17A4, SLC1A7, SLC20A1, SLC25A5, SLC25A6, SLC26A2, SLC26A3, SLC28A3, SLC29A4, SLC2A5, SLC2A6, SLC30A10, SLC39A2, SLC39A5, SLC3A1, SLC44A4, SLC45A2, SLC51A, SLC51B, SLC5A11, SLC60A1, SLC67A1, SLC6A19, SLC6A20, SLC6A8, SLC7A11, SLC7A2, SLCO4A1, SLCO5A1, SLIRP, SLPI, SMAGP, SMIM14, SMIM22, SMIM24, SMOC2, SMPD1, SNORC, SNX32, SOX4, SOX8, SOX9, SP5, SPATS2L, SPC24, SPC25, SPDEF, SPIB, SPINK1, SPINK4, SPINK5, SPINT1, SPINT2, SPNS2, SPTLC2, SRI, SSTR2, SSUH2, ST14, ST6GALNAC1, STAP2, STARD10, STK33, STMN1, STMND1, STUM, STX19, STXBP6, SUCLG1, SUCLG2, SULT1A1, SULT1A2, SULT1E1, SYBU, SYP, SYT13, SYT7, SYT8, SYTL2, SYTL4, SYTL5, TAC1, TACC3, TAMALIN, TAS1R3, TBX10, TCEA3, TCHP, TDP2, TEAD1, TEDC2, TEP1, TERT, TESC, TEX11, TFF1, TFF2, TFF3, TGIF1, TGM3, THOC3, TICRR, TIMM13, TJP3, TK1, TKT, TLCD2, TM4SF20, TM4SF5, TMEM141, TMEM150B, TMEM171, TMEM176A, TMEM198, TMEM210, TMEM37, TMEM45B, TMEM54, TMEM61, TMEM63A, TMEM72, TMEM74B, TMEM82, TMIGD1, TMPRSS13, TMPRSS2, TMSB10, TNFAIP2, TNFRSF11A, TNFRSF11B, TNNI1, TOP2A, TP53I3, TP53INP2, TPH1, TPM1, TPPP3, TPRN, TPSG1, TPX2, TRABD2A, TRAP1, TRAPPC6A, TREH, TRIM31, TRIM40, TRIM9, TRMT9B, TROAP, TRPM5, TRPM6, TSPAN1, TSPAN13, TSPAN3, TSPAN8, TSPO, TST, TTC39A, TTR, TUBAL3, TUBB, TUBB2A, TUFM, TXN, TYMS, UBD, UBE2C, UBE2T, UGT2A3, UGT2B17, UGT2B7, UNC5C, UQCR10, UQCRC1, UQCRFS1, UQCRH, UQCRQ, URAD, USP2, USP54, VAMP8, VAV1, VIL1, VSIG2, VWA5B2, VWC2, WFDC2, WNK2, WNK4, WSCD1, XBP1, XDH, XKR9, ZFHX3, ZG16, ZG16B, ZNF497, ZNF814, ZWINT
